Gene lists read by software from the paper's tables and supplementary files (Rummagene). Names were converted to human gene symbols, whatever the organism studied; row order is not kept.

Genes (1183): A4GALT AAK1 ABCA7 ABCC5 ABCC8 ABCG1 ABHD14B ABHD2 ABHD3 ABLIM2 ABTB2 ACBD5 ACD ACKR3 ACO2 ACOT11 ACSBG1 ACSL3 ACSL5 ACSM1 ACSM5 ACTG2 ACTN1 ACTN2 ACTRT3 ACVR1C ADAM11 ADAMTS16 ADAMTS20 ADAMTS4 ADAMTS7 ADAMTS9 ADM ADRA1A ADRB1 ADSS1 ADSS2 AFF4 AGL AGO4 AHCYL2 AIFM1 AIFM2 AK1 AK4 AKAP12 AKAP3 AKAP4 ALAS1 ALB ALDH1A3 ALDH3B2 ALOX15 ALPK1 ALPL ALYREF AMACR ANGPTL4 ANKEF1 ANKH ANKRD35 ANKRD37 ANKRD52 ANO9 ANOS1 ANTXR2 AOX1 AP1B1 APCDD1 APPBP2 ARAP2 AREG ARHGAP18 ARHGAP45 ARHGEF12 ARID4A ARID5A ARL1 ARL4A ARL4D ARL8B ARMCX5 ARSA AS3MT ASAP1 ASB2 ASCC1 ASF1A ASGR1 ASL ATF3 ATIC ATP10D ATP13A3 ATP1B1 ATP23 ATP2A1 ATP2A2 ATRN AVPR1A B4GALT1 BAIAP2 BAIAP2L1 BCL6 BDH1 BHLHE40 BHLHE41 BKGD BLOC1S2 BMP4 BMP7 BNIP3 BOK BRAP BRI3 BRI3BP BTBD8 BTG2 BUD13 C18orf63 C1D C1QTNF5 C21orf91 C2CD2 C3 C3orf18 C7orf25 C9orf72 CA11 CABLES1 CACNB2 CALCRL CALR CALU CAMKK2 CANT1 CAPN11 CARD10 CARD11 CARD19 CASP8 CASP9 CASTOR1 CBLN4 CBX2 CCDC137 CCDC146 CCDC160 CCDC183 CCDC8 CCL8 CCNG1 CCNG2 CCNI CCNL1 CD164L2 CD40 CD74 CD9 CDC123 CDC42SE1 CDH19 CDH20 CDHR5 CDK20 CDNF CDO1 CEMIP2 CEP152 CEP162 CEP95 CFDP1 CHAD CHCHD4 CHI3L1 CHL1 CHMP4A CHORDC1 CHRNB4 CIAPIN1 CIB4 CIDEC CIMIP2A CISH CIZ1 CKB CKM CLCN3 CLCN4 CLIP2 CLIP4 CLK1 CLK2 CLMN CLOCK CLYBL CMBL CMC1 CMKLR2 CNN1 CNR1 CNRIP1 COBLL1 COMMD9 CPM CPT1A CPT2 CPXM2 CREM CRHR2 CRLS1 CRTAC1 CRYAB CRYBG1 CRYBG3 CRYL1 CSDC2 CSRNP1 CTH CTPS2 CUL5 CXXC1 CYBA CYFIP2 CYLC1 CYP17A1 CYP2F1 CYP46A1 CYP4B1 CYRIA DAB2IP DAD1 DAGLA DAPK3 DCLK3 DCP1A DDR1 DDX39A DDX5 DDX50 DELE1 DENND2D DENND5B DESI1 DGAT2 DHCR24 DIO1 DISC1 DLG4 DLST DMRT2 DNAH1 DNAI1 DNAJB4 DNAJC1 DNAJC11 DNM1L DOK1 DPF1 DPH2 DTNBP1 DUSP10 DUSP16 DUSP26 DUSP4 DUSP6 DYNLRB2 DYNLT5 ECHDC1 EDEM3 EDN3 EEF1AKMT1 EEF1D EFCAB11 EFHD1 EFNA5 EGFLAM EGLN3 EHBP1 EHD3 EHHADH EIF3D EIF4EBP1 ELF4 ELK1 ELL2 ELOVL6 EMC6 EML6 EMP1 ENPP4 ENSA ENTPD1 EPAS1 EPHX1 EPHX2 EPS8L2 ERBB2 ERCC2 ERG ERMP1 ESRRB ETFRF1 ETNK1 ETNPPL ETS2 ETV1 ETV4 ETV5 EVC EVI2B EXT1 EZH1 F3 F5 FAABTP FABP3 FADD FAH FAM117B FAM13A FAM169A FAM170B FAM184A FAM222B FAM43A FAM81A FANCD2 FAR1 FASTKD5 FBXL17 FBXO17 FBXO21 FBXO25 FBXO33 FBXO48 FCN1 FDFT1 FEM1C FEZ2 FGF10 FGFR2 FHIP2B FICD FIG4 FILIP1L FITM2 FLNB FLVCR1 FMNL2 FMNL3 FMO3 FOSL2 FOXO4 FRMD5 FST FZD3 G3BP2 GABPB1 GADD45G GALE GALK1 GALNT10 GALNT11 GALNT15 GAS2L1 GATD1 GATM GBA2 GDAP1 GFM1 GFPT2 GFRA2 GHR GJC1 GLYCTK GNG2 GOT1 GPAM GPM6A GPR155 GPR160 GPR68 GPRIN2 GPT GPT2 GRAMD1B GRAMD1C GRAMD2B GRB14 GRHPR GRK3 GRPEL1 GSR GSTA4 GULP1 GYG1 H1-2 H1-3 H1-4 H1-6 H2AC6 H2BC15 H2BC18 H2BC21 H2BC5 HACL1 HACL2 HAPSTR1 HBEGF HCAR1 HCN2 HDC HDDC3 HESX1 HIF1A HIF3A HINT3 HIPK2 HJURP HK2 HK3 HLA-DRA HLF HM13 HMBOX1 HMBS HMGCLL1 HMGCS1 HMGCS2 HMOX1 HNRNPA2B1 HNRNPLL HNRNPM HOOK2 HOXC4 HR HS3ST3B1 HSD11B1 HSD17B12 HSF4 HSP90B1 HSPA13 HSPA5 HYI ICA1 ICAM1 ICMT IDH2 IDH3A IDI1 IDNK IFNAR1 IFT57 IGF1 IL10RA IL1R1 IL1R2 IL1RN IL4R IL6R IMP3 IMPDH1 INPP5A INTS3 IP6K2 IPCEF1 IRF1 IRS2 IRX3 ISLR ISOC1 ITGA11 ITGA7 ITGB7 ITGBL1 ITPKA ITPKB ITPR2 ITPR3 IVNS1ABP JAK3 JDP2 KALRN KASH5 KCNH3 KCNJ8 KCNK3 KCNN1 KCTD10 KCTD2 KDELR1 KDM3A KDM6A KIAA0408 KIAA1614 KIAA2013 KIF21B KLC3 KLF11 KLF2 KLHDC7A KLHL15 KLHL21 KMT5C KRT8 L2HGDH L3HYPDH LAMA4 LAMB2 LAMC1 LAMC2 LAMTOR3 LARP6 LAYN LBH LCLAT1 LCP1 LDAH LDLR LDLRAD3 LEMD2 LENG1 LGALS3 LGI4 LIF LIMK2 LIPE LITAF LMCD1 LMTK3 LPCAT3 LPGAT1 LPL LPO LRCH4 LRG1 LRIG1 LRIG3 LRP3 LRRC32 LRRC36 LRRC47 LRRC8B LRRC8C LSM11 LUZP1 LYN MACROD1 MAMSTR MANF MAP2K1 MAPK1IP1L MAPKAPK3 MAPT MARK2 MAZ MBLAC1 MBNL1 MBNL3 MBTPS2 MCCC2 MCL1 MDFIC MDM2 ME2 MEGF9 MELK MEPCE MERTK MESP2 METTL27 METTL5 MGLL MGMT MICU3 MIDN MIF4GD MINPP1 MKNK2 MKS1 MLLT3 MMACHC MME MMP16 MORF4L2 MPDU1 MPEG1 MPHOSPH6 MPP7 MPZ MRM1 MRNIP MRPL35 MRPL49 MRPS27 MRPS6 MSI2 MSMO1 MST1R MT-ATP6 MT-ATP8 MT-CO3 MT-ND1 MT-ND5 MT-ND6 MTARC2 MTCP1 MTERF1 MTFR2 MTMR14 MTMR6 MTMR9 MTUS2 MTX1 MTX2 MXD4 MXI1 MXRA8 MYH14 MYH15 MYH2 MYH6 MYH7B MYO9A MYORG N4BP2L1 NAA40 NABP1 NACC1 NADSYN1 NAGA NAGS NAV3 NBN NCEH1 NCF2 NCF4 NCKIPSD NCOA7 NDFIP1 NDRG4 NDST1 NECAP1 NEIL1 NEIL2 NEK1 NFIL3 NFKBIA NFKBIB NFKBIL1 NFKBIZ NGLY1 NHERF1 NIPSNAP1 NIPSNAP3A NME3 NME7 NOS3 NOSIP NOXO1 NPR1 NPR3 NQO1 NR1D1 NR4A1 NR4A2 NR4A3 NRK NRSN2 NRXN2 NSF NSMF NSUN4 NSUN5 NTHL1 NTN1 NUAK2 NUDT13 NUDT16 NUDT18 NUDT5 NUP50 NUP62 NUPR1 NXNL1 OGDH OGFRL1 OLFML1 ORAI1 ORC4 OSBPL3 OSBPL6 OSMR OTOF OXTR P2RY1 P2RY2 PABPC1 PALM2AKAP2 PAM PAMR1 PANK1 PAPSS2 PAXBP1 PCDH7 PCDH9 PCED1A PCOLCE2 PCSK4 PCYT1B PCYT2 PDE12 PDE3A PDE3B PDE4B PDE4D PDK4 PDPR PDRG1 PDSS1 PDXK PER2 PEX11A PFKL PGM2 PHACTR2 PHACTR3 PHKG1 PHLPP2 PIGA PIGC PIGG PIK3R1 PIM2 PIP4K2A PIP5K1B PKDCC PKHD1 PKM PLA2G12A PLA2G2C PLA2R1 PLAU PLAUR PLBD1 PLCD1 PLCG2 PLEK PLEK2 PLEKHB2 PLEKHF1 PLEKHG1 PLIN1 PLN PLP1 PLPP1 PLXNA2 PMM2 PMVK POC1B POLR2M PPARGC1A PPARGC1B PPEF1 PPIF PPM1K PPP1R15A PPP1R1A PPP1R9B PPP3CA PPTC7 PRAF2 PRDM1 PRDX3 PRELID2 PRKAA2 PRKACB PRKCQ PRKG1 PRMT3 PRNP PROZ PRRG2 PRRX1 PRSS23 PRSS33 PRXL2A PSD3 PSMD1 PSMD3 PSTPIP1 PTGER3 PTGR1 PTGS2 PTK6 PTN PTPDC1 PTPN1 PTPN9 PTPRC PTPRD PTPRQ PTRH2 PTX3 PUDP PUSL1 PWWP2A PYGM PYROXD2 R3HCC1L RAB21 RAB24 RABEPK RABL3 RAD52 RAI1 RALGAPA2 RALY RANGRF RAP1B RARRES1 RARRES2 RASA3 RASD1 RASGEF1C RASL11A RBM28 RBM3 RBPMS RBPMS2 RCAN1 RCC1 RCHY1 RDH5 RDM1 REN RENBP RERE RFLNB RFX4 RGS14 RHBDD2 RHBG RHOBTB1 RHOF RHPN2 RIC3 RIC8B RIN3 RNASEH2A RNASEH2B RNF128 RNF144B RNF149 RNF215 RNF217 RNF38 ROBO4 RPH3AL RRAS RTL5 RTN4 RTN4IP1 RUFY3 S100A12 S100A13 S100A14 S100A16 S100B S1PR3 SACK1D SACK1H SAMD4B SAMSN1 SAR1B SARAF SASH3 SAT2 SCD SCN7A SCOC SCUBE2 SDC4 SDS SEC22B SEH1L SELENBP1 SELENOO SELENOT SELL SELP SEMA3B SEMA3E SEMA4C SEPTIN9 SERGEF SERPINB9 SERPINE1 SERPINE2 SERPINF2 SFR1 SGMS1 SH2B1 SH3D19 SH3RF1 SHBG SHCBP1L SHLD2 SHMT1 SHMT2 SIGLEC1 SIT1 SIX5 SLC15A4 SLC16A7 SLC16A9 SLC19A2 SLC1A3 SLC20A1 SLC22A3 SLC22A5 SLC23A2 SLC25A12 SLC25A15 SLC25A16 SLC25A19 SLC25A22 SLC25A23 SLC25A25 SLC25A30 SLC25A33 SLC26A11 SLC26A7 SLC27A2 SLC27A3 SLC2A4RG SLC2A6 SLC30A1 SLC30A9 SLC31A1 SLC38A1 SLC38A12 SLC38A2 SLC38A3 SLC39A14 SLC39A3 SLC39A9 SLC40A1 SLC41A1 SLC45A2 SLC46A3 SLC50A1 SLC6A17 SLC7A1 SLC7A6 SLC8B1 SLC9A9 SLCO2A1 SMAP2 SMARCC2 SMOC2 SMPD3 SMS SMURF1 SMYD2 SNAP91 SNAPC1 SNCG SNTB1 SNX13 SNX33 SNX8 SOCS3 SORD SOX12 SOX9 SP4 SPATS1 SPEF2 SPIDR SPMIP4 SPOCK2 SPP1 SPR SPRED1 SPRED2 SPRY4 SREBF2 SRF SRGAP1 SRGN SRP54 SRSF5 SRXN1 SSBP3 SSH3 SSNA1 ST3GAL5 STARD13 STAT3 STK17A STK40 STOML1 STX10 STX12 STX4 STXBP4 SUB1 SUCLA2 SUPT3H SYCP3 SYNE3 SYNJ2 SYT17 TAF5 TAFA4 TAFA5 TALDO1 TAOK3 TCAIM TCIM TCTN2 TDP1 TDRD7 TEC TEKT2 TENT2 TEP1 TES TEX2 TEX264 TEX9 TFCP2 TFCP2L1 TFRC TGFBI TGFBR1 TGFBR2 TGM2 THEM4 THG1L THRSP THYN1 TIA1 TICAM1 TIGAR TIMM22 TIPARP TKT TLCD1 TLCD2 TLN2 TM7SF2 TMED10 TMEM120B TMEM132C TMEM140 TMEM171 TMEM186 TMEM222 TMEM266 TMEM44 TMEM59L TMEM79 TMEM86A TMX2 TMX4 TNFAIP3 TNFAIP6 TNIK TNIP2 TNK2 TNNT3 TOMM6 TP53INP2 TPM4 TRABD TRAK1 TRARG1 TRIB1 TRIM14 TRIM27 TRIM45 TRIM62 TRIM63 TRMT10B TRMT10C TRMT61A TRPM2 TSLIG3C TSNARE1 TSPYL1 TST TTC39B TTC9 TTF2 TTLL12 TTLL4 TUBA1B TUBA4A TUBB4B TUBB6 TUT7 TXNDC12 TXNL4B TXNRD1 TXNRD3 UAP1L1 UBE2J1 UBE3D UBL3 UBXN10 UCP1 UHMK1 UNG UQCC2 UROS USE1 USP2 USP8 VARS2 VASP VAT1 VCL VEGFB VGLL4 VMAC VPS26C VPS37A VSTM2B VWA1 WAS WDR17 WFDC1 WNK1 WNT11 WNT5A WTIP WWC3 XPNPEP3 XPO1 XPO5 XRCC5 YBX2 YIPF1 YPEL2 YPEL3 YTHDF3 ZBED6 ZBTB42 ZBTB48 ZC3H12A ZC3H12C ZDHHC13 ZDHHC14 ZDHHC2 ZFP62 ZFYVE1 ZHX1 ZHX2 ZKSCAN1 ZKSCAN4 ZMAT3 ZNF132 ZNF2 ZNF24 ZNF26 ZNF277 ZNF281 ZNF32 ZNF358 ZNF395 ZNF526 ZNF599 ZNF608 ZNF624 ZNF646 ZNF672 ZNF704 ZNF827 ZSWIM1 ZSWIM4
Column: 12864_2022_8765_MOESM2_ESM.xlsx-Sheet2-Table_S2_Information_of_differentially_expressed_genes_between_RT_and_Cold_group
Caption: and 750 genes were upregulated and downregulated by cold exposure (Fig. 1C and Table S**2**)  Additional file 2: Table S2. Information of differentially expressed genes between RT and Cold group

Paper: PMC9306100
